Paper: PMC11351816
Source: Rummagene, which extracts columns of genes from supplementary tables. Genes are given as human symbols even where the study used another organism, and not in the table's order.

Column: v1.xml-Table_1-Genes
Genes (23): ACTB, ACTG1, CDH23, DIAPH1, EPS8, EPS8L2, ESPN, GRXCR1, GRXCR2, MYO15A, MYO3A, MYO6, MYO7A, PCDH15, PDZD7, PLS1, PTPRQ, RDX, TPRN, TRIOBP, USH1C, USH1G, WHRN
